Source: Rummagene, which extracts columns of genes from supplementary tables. Genes are given as human symbols even where the study used another organism, and not in the table's order.

Genes (75): PSMD7, GATD3, EFNA2, ZNF878, RGS9, ARHGDIA, UBL4A, ANKRD24, ATP6AP1, HPRT1, KCNJ4, RINL, NPTXR, RPAIN, ZNF780B, SLC9A7, ZNF649, ZNF570, INSM1, ASPDH, AP1S2, JPT1, DMWD, TCEA2, ZNF711, AURKA, COASY, TRO, DENND6B, UBE2L3, ATP6V0A1, DCC, MLX, APC2, MCOLN1, CTIF, PPP6R1, GNB1L, CATSPERG, PDK3, GPATCH1, WDR88, SMIM10L2B, ZNF749, ZNF626, AZU1, ZFP64, ZNF584, PPM1F, PTPRA, BMP2, NUDT11, MPPED1, SPAG4, ASMTL, DDX3Y, MEI1, ALKBH6, LRFN1, SLC32A1, SLC35A2, RTL8C, KIF3B, GRB2, RANGAP1, MBD2, PANK2, PYGB, KISS1R, INPP5J, TGFBR3L, ARMC7, PISD, TCF20, GCAT
Column: elife-70779-fig8-data2.xlsx-Raw_enrichment_results-Unnamed_2162
Caption: of the adjusted p-value of each term. See also Figure 8—source data 1 and **Figure 8—source data 2**  Enrichment results of the genes in the consensus module (colored ‘turquoise’)

Genes (76): MED16, GDI1, SBF1, SULT4A1, JPT1, USP11, CACNG5, POLR2E, MYPOP, APC2, UTY, PPP2R1A, ASMT, MLX, GLG1, ZNF772, PLK5, ZNF66, ZNF563, AVP, TIMM50, CYP24A1, SYAP1, OPRL1, MAFG, NANP, CFAP410, PIM2, RNF24, GGA3, GGN, PITPNM3, SMIM10L2A, RTL10, CLIP3, CAMSAP3, CHM, EVPL, SNAPC2, ZC3H7B, RAB27B, C20orf203, LRRC4B, LRP3, ZNF780A, SMIM10L2B, GSPT2, ZNF540, ACTR5, DRG1, ZNF132, LANCL3, RTL8B, COASY, UBE2S, SHD, MBD2, G6PD, NAP1L3, ZNF280B, GALR3, CBX6, SREBF2, MAGEH1, YPEL1, RRP7A, DEPDC5, CSTF1, RBM12, FBXO27, TMX4, RETREG3, PRR14L, JOSD1, DYM, NAPB
Column: elife-70779-fig8-data2.xlsx-Raw_enrichment_results-Unnamed_2163
Caption: of the adjusted p-value of each term. See also Figure 8—source data 1 and **Figure 8—source data 2**  Enrichment results of the genes in the consensus module (colored ‘turquoise’)

Genes (74): MAPK1, MYADML2, ZNF430, GGA3, R3HDM4, DOK5, FAM133A, FAM209B, DNMT3B, ZNF628, CLEC4G, SMIM10L2A, BCR, CACNG4, GPI, PNPLA5, FGF13, SYT3, REXO1, LRFN1, ZNF41, ANKRD54, UBL4A, NOVA2, RETREG3, PACSIN2, GALR2, LOC102724594, MAGED1, ZNF324B, OTUD5, TRPM2, PPP1R16B, RTL8C, TUBG1, SEPTIN3, KIAA0753, CTXN1, PLK5, ZNF549, ZNF529, RBBP7, XK, MAP3K10, FSD1, ZNF610, PHF20, DNAL4, IKBKG, MCTS2, TMSB4Y, ADRA1D, GRB2, CBARP, DEPDC5, ARVCF, WDR7, ZNRF1, ARSL, EID2B, MLX, DHPS, YWHAH, CBX7, SPRED3, SYNDIG1, EIF4ENIF1, MAPK8IP2, LIPG, PLCB1, UBOX5, TEF, NAP1L3, UBQLN2
Column: elife-70779-fig8-data2.xlsx-Raw_enrichment_results-Unnamed_2164
Caption: of the adjusted p-value of each term. See also Figure 8—source data 1 and **Figure 8—source data 2**  Enrichment results of the genes in the consensus module (colored ‘turquoise’)

Genes (74): DESI1, REXO1, ZNF324, CACNG1, DYNLT3, KDM5D, NECAB3, RNF157, G6PD, MAGED4B, RBM11, SHANK3, ELAVL1, REPS2, LOC122526780, RTN4R, ZNF714, ZNF528, MPND, TIMM50, PDCD2L, RAE1, SUMO3, KLF16, SMIM10L2B, KISS1R, GRIPAP1, VPREB3, ZFP1, FAM133A, ZNF382, RFPL2, ST8SIA3, EVPL, APMAP, DIAPH2, SPIN3, SYN1, PAK5, SACK1D, TUBG1, SIPA1L3, PNPLA3, TUBG2, ARSF, PRNP, EIF3L, IGFL4, FBXW9, TGFBR3L, LDOC1, FASTKD5, SYNGR1, PPM1F, RYR1, NPTXR, EPN1, YWHAH, DYRK1B, MCAT, DKC1, NOTUM, RETREG3, TCF20, SLC9A6, EFNA2, ZNF416, SHANK1, MYO5B, EPB41L1, AURKA, TTC9B, GRB2, XKR7
Column: elife-70779-fig8-data2.xlsx-Raw_enrichment_results-Unnamed_2165
Caption: of the adjusted p-value of each term. See also Figure 8—source data 1 and **Figure 8—source data 2**  Enrichment results of the genes in the consensus module (colored ‘turquoise’)

Genes (72): SAMM50, TUBG2, POLR2E, CAPN12, PRPSAP1, SCARF2, CSTF1, UBXN6, FGF13, KLF16, MED31, TNPO2, SLC23A2, ADAMTS10, SREBF2, ZIK1, FAM156A, ELAVL1, DLGAP4, RFPL2, SLC2A11, MAP1LC3A, NEDD4L, TSPAN7, RAC3, NHS, PLCXD1, MGAT3, ZNF567, DPF1, PPP5C, CBX6, NLGN4X, ANKEF1, ZNF28, ADAT1, TUBG1, ZBTB45, ELK1, TTLL12, GALR2, TOP1, PCDH19, PSMC4, PMEPA1, SPIN2B, ZNF181, TM9SF4, CSNK1G2, SYN3, LZTS3, CCNP, ZNF280B, KLK5, PSMD12, ZSCAN5B, AFF2, COL6A1, ZNF493, ENTPD6, SLC16A8, PWWP3A, MPP1, SELENOV, EVPL, IKBKG, SMIM10L2A, NRIP1, CCR10, MBD1, RRP7A, TFE3
Column: elife-70779-fig8-data2.xlsx-Raw_enrichment_results-Unnamed_2166
Caption: of the adjusted p-value of each term. See also Figure 8—source data 1 and **Figure 8—source data 2**  Enrichment results of the genes in the consensus module (colored ‘turquoise’)

Genes (74): MIEF1, KLHL22, PTPRT, CDS2, TNFRSF13C, ADAMTS10, SNAP25, LARGE1, PACSIN2, RAI2, SHROOM2, TMEM185A, EID2B, TUBG2, ZNF559-ZNF177, ZNF468, PARVB, USP25, ATP6AP2, KIF3B, PNMA8C, ZCCHC3, DUS1L, ZNF630, ZNF829, RNF157, ZNF530, DDRGK1, GRP, UPB1, VAT1L, PLD3, TRMT2B, CCDC120, CSTF2, PYGB, MPPED1, SPINT2, STS, KLK7, SYN3, TMEM184B, CCR10, RAB22A, RAE1, ZSCAN5A, FTCD, MPP1, SEMA6B, GALR2, BTBD2, ASMTL, NDRG3, APC2, FGF13, RTBDN, GGT7, GPR173, CBX7, KPNA2, ZNF30, ZXDB, CBARP, SLITRK4, CNTNAP1, C17orf100, ZNF546, SKA1, HNRNPL, BRCC3, CSNK1G2, ZNF208, RSPH14, UBE2O
Column: elife-70779-fig8-data2.xlsx-Raw_enrichment_results-Unnamed_2167
Caption: of the adjusted p-value of each term. See also Figure 8—source data 1 and **Figure 8—source data 2**  Enrichment results of the genes in the consensus module (colored ‘turquoise’)

Genes (75): ISM1, SCML2, ARHGEF9, KCNJ4, ASGR1, RNF157, BECN1, TOM1, ZNF134, CACNA1I, ZNF780A, ZNF562, TRMT2B, CDYL2, FTSJ1, GNAZ, SHROOM2, DNAAF9, SGSM1, PNMA8A, FXYD7, LDOC1, AFF2, ZNF317, CLCN4, ZNF845, CASK, DRP2, CATSPERG, NRSN2, RNF152, KLK10, GINS1, SPATC1L, VAPB, ZFY, DSN1, CD99L2, PRPSAP1, ARSG, BTBD2, RAB22A, DYRK1B, AP3D1, CNTNAP1, CYGB, CHODL, STS, TTLL1, MAGIX, CCR10, MAST1, FBXO27, DCC, BRCC3, ZNF582, FASN, TSPYL2, EFNA2, CHGB, SULT4A1, LARGE1, PI4KA, SMIM45, HIPK4, GSS, TIPE1, ZNF91, RASD2, MGAT3, C20orf203, PLK5, ZNF569, SRSF6, RTL6
Column: elife-70779-fig8-data2.xlsx-Raw_enrichment_results-Unnamed_2168
Caption: of the adjusted p-value of each term. See also Figure 8—source data 1 and **Figure 8—source data 2**  Enrichment results of the genes in the consensus module (colored ‘turquoise’)

Genes (73): PCNT, TRIB3, SNAP29, RBFOX2, KRABD4, GGN, ADSL, GABRQ, ZNF667, L3MBTL1, MAP3K10, NANP, SLITRK4, CENPN, SRC, PSMC4, DLG4, IQSEC2, PTGES3L, MYADM, CDKL5, SPTBN4, CLCN4, MXRA7, NECAB3, TIMM8A, DMKN, ZNF551, OR7D2, JOSD1, EBP, CNTNAP1, IGLON5, UBE2O, JSRP1, BECN1, PWWP3A, MBD2, FARSA, PRPSAP1, SSTR2, ZNF570, TNFRSF11A, IDS, ZNF675, SPRY3, TRMT6, REXO1, FOXRED2, GRK3, MCAT, SEPTIN3, AMER1, SYP, RASD2, PTPRS, LRFN1, PIN1, BCR, GNAS, HCCS, SHROOM2, NCAM2, ATRN, MMP24OS, MIEF1, NUP50, CSNK1D, AP3D1, PNMA8B, TASP1, VAPB, PNPLA3
Column: elife-70779-fig8-data2.xlsx-Raw_enrichment_results-Unnamed_2169
Caption: of the adjusted p-value of each term. See also Figure 8—source data 1 and **Figure 8—source data 2**  Enrichment results of the genes in the consensus module (colored ‘turquoise’)

Genes (76): LINGO3, ZNF426, MSL3, HCCS, LTBP4, MAGED2, JMJD6, BECN1, BMP2, TINCR, UBE2O, BLCAP, TMEM185A, UPK1A, PPP1R3F, CYGB, ZFP28, WDR13, PTGES3L, SLC9A7, ARMCX1, UBE2L3, YBX2, IL17RA, CALR, VPREB3, EDN3, GNAS, GLA, FOXRED2, ZNF154, RUNDC1, TCF20, SEZ6L, NSDHL, CACNG2, APP, CLCN4, CACNA1I, RAB27B, APC2, VSIG10L, ZCCHC2, ZNF681, SAMM50, AR, SLC25A17, TPX2, SHFL, NPTXR, ZNF546, CSNK2A1, ZNF793, NDUFAF5, AFF2, JSRP1, MMP24, TOX2, SIRAL2, TIMM50, DDX3Y, PRKCG, GGT7, FOXK2, RS1, RBFOX2, ZFY, CALM3, KLF16, COG1, RYR1, TTC9B, CMIP, ADISSP, CDH7, TTLL12
Column: elife-70779-fig8-data2.xlsx-Raw_enrichment_results-Unnamed_2170
Caption: of the adjusted p-value of each term. See also Figure 8—source data 1 and **Figure 8—source data 2**  Enrichment results of the genes in the consensus module (colored ‘turquoise’)

Genes (74): MACROD2, CDC25B, TMX4, DACT3, PLK5, HAS1, GDAP1L1, ZNF470, ADAMTS5, HSFX1, NPHS1, EGLN2, PJA1, WDR7, PROSER3, ASPHD2, ZNF780A, PNMA3, EDN3, KCTD17, MSL3, CDH13, TMPRSS9, VAT1, MXRA7, SAFB, RAB40B, XKR7, PACSIN2, PPEF1, NNAT, L3MBTL2, PARVB, NACC1, CCNP, TRO, SRXN1, GSS, VSTM2B, ARMCX2, UTY, CYGB, ANGPTL6, CLCN5, CSNK1G2, PCSK1N, LINGO3, CBX6, TMX3, CACNG2, CABIN1, SELENOV, ZNF562, LSM14B, GTSE1, NEURL4, ZNF540, FRMPD4, PTGES3L, TUBA8, ADSL, MAPK1, CACNG7, RUNDC1, MFSD11, CDH7, FOXRED2, MPPED1, HNRNPL, CDK16, SPAG4, ZNF671, RAB37, IDS
Column: elife-70779-fig8-data2.xlsx-Raw_enrichment_results-Unnamed_2171
Caption: of the adjusted p-value of each term. See also Figure 8—source data 1 and **Figure 8—source data 2**  Enrichment results of the genes in the consensus module (colored ‘turquoise’)

Genes (73): SHISAL1, RANGAP1, MAP3K10, SS18L1, FADS6, CD99L2, MMP24OS, BTBD2, JMJD6, TMPRSS9, NALF2, REXO1, AP5S1, TMEM191B, CACNG8, PNMA6A, USP9Y, PIN1, EID2B, RUNDC1, TTLL1, IER2, ZNF587B, KIF3B, SCRT2, GNG7, HSD11B1L, NBR1, SLC25A17, NECAB2, DOK6, TMX3, ICAM5, ST8SIA3, C19orf12, CBX7, FBXO27, LSM14B, SULT4A1, FRMPD4, PLD3, CYP2A6, PLCB1, PVALB, KIRREL2, MAGEH1, UPB1, ZNF649, VSTM2L, RBM12, MGAT5B, FITM2, PCSK2, NUDT10, TBCD, MXRA7, PDHA1, VAT1, TBC1D22A, STRN4, SMIM17, NPHS1, ELFN2, HPS4, PPM1F, BEX5, SLC35A2, TNK1, TMEM185A, PRPS2, HEMK2, USP11, CACNG2
Column: elife-70779-fig8-data2.xlsx-Raw_enrichment_results-Unnamed_2172
Caption: of the adjusted p-value of each term. See also Figure 8—source data 1 and **Figure 8—source data 2**  Enrichment results of the genes in the consensus module (colored ‘turquoise’)

Genes (75): RWDD2B, CACNA1A, PRPS2, C20orf203, BFSP1, TK1, KCTD17, TRAPPC2, TTLL12, TAFA5, SH3KBP1, ZC3H7B, PHF20, NBR1, GABRA3, PVALB, QTGAL, VAT1, PNPLA3, DIRAS1, ZGLP1, HRH3, ATP1A3, TTC9B, PNMA6F, SIPA1L3, GPRASP1, ZNF615, LRFN3, MFSD11, PDXP, ARL4D, NEDD4L, AP3D1, RTTN, ZNF814, DLG3, TTPAL, LRFN1, DDX3Y, FKRP, NUDT11, NLGN2, UBQLN2, SYN1, SLC38A8, PEG3, SPTBN4, KIRREL2, PLCB4, SHFL, SYNGR1, RTL6, DYRK1B, TMSB15A, ST13, CCNE1, TTI1, LONP1, SS18L1, RSPH14, PANK2, DGCR6, JMJD6, MMP24, SGSM1, MN1, KCTD2, GNG7, PIM2, MBOAT7, KLF16, FAM110A, DOK6, CD99L2
Column: elife-70779-fig8-data2.xlsx-Raw_enrichment_results-Unnamed_2173
Caption: of the adjusted p-value of each term. See also Figure 8—source data 1 and **Figure 8—source data 2**  Enrichment results of the genes in the consensus module (colored ‘turquoise’)

Genes (75): GID8, TRAPPC2, ZFP92, GNAZ, ALG12, EIF1AX, CBLN2, GABRQ, DUSP3, CSNK1G2, RNF24, SYNE4, GPRASP2, PITPNB, DIRAS1, LENG9, NBR1, TIMM50, GRK3, ZSWIM4, RTTN, LTBP4, ARMCX5, GCAT, FDX2, L3MBTL2, NUP50, ZSCAN1, MGAT3, SPIN3, CCNP, SAMM50, LRFN3, GRIK5, TSHZ3, EPB41L1, SLC35G6, JSRP1, THOP1, CLUL1, ARMC7, NECAB3, DGCR2, GLRA2, SSTR3, KCTD17, ELK1, PSMC4, MPPED1, PAK5, AP1S2, PGS1, MGAT5B, MBTPS1, OTUD5, HRH3, ZNF304, TIAM1, POLR3F, MFSD11, PKIG, RSPO4, UTY, GRP, ANGPTL6, ZMYM3, PPP2R1A, NPAS1, MLLT1, SLC32A1, ARL4D, GSPT2, TEF, DPF1, UQCC1
Column: elife-70779-fig8-data2.xlsx-Raw_enrichment_results-Unnamed_2174
Caption: of the adjusted p-value of each term. See also Figure 8—source data 1 and **Figure 8—source data 2**  Enrichment results of the genes in the consensus module (colored ‘turquoise’)

Genes (75): MPP3, NLRP2, KCND1, ANKRD27, MAP1LC3A, SEZ6L, CABLES2, NUMBL, NETO1, ZNF610, CSDC2, MAGED4B, DUSP3, GALR3, PLD3, SPAG4, SELENOV, NLGN4Y, CHRNA4, DLGAP4, ATP2B3, PSPN, SPIN2B, XBP1, ZNF574, POLR2A, ARL4D, SPINT2, BTBD2, CBLN2, SEC23B, BBC3, TIMP2, RANGAP1, ZNF630, NHSL2, KLHL34, RNF152, ICAM5, GLRA2, PDE4A, CLTCL1, MOV10L1, TMEM74B, NSDHL, ADRA1D, GPRASP3, MIEF1, HSDL1, TMPRSS6, BCR, MGAT5B, HUNK, SYNE4, JPT1, ADCYAP1, SIRAL2, SYAP1, AP1S2, THOP1, CLIP3, PALM3, ZSCAN18, LINGO3, PDXP, SULT4A1, TK1, KCNK15, ZNF546, ACTR5, GPRASP1, PARVB, ZNF749, ANKEF1, ZNF554
Column: elife-70779-fig8-data2.xlsx-Raw_enrichment_results-Unnamed_2175
Caption: of the adjusted p-value of each term. See also Figure 8—source data 1 and **Figure 8—source data 2**  Enrichment results of the genes in the consensus module (colored ‘turquoise’)

Genes (73): GRIPAP1, SMPX, RIMS4, ZC3H7B, ARHGEF9, RDH13, CANT1, FTSJ1, GTSE1, ANKRD54, SHISAL1, PRNP, ZNF780B, ALKBH6, MPP2, SEPTIN5, DEDD2, RBBP7, SLC24A3, CDKN2D, GPRASP2, HIPK4, TK1, SSTR3, SLC25A41, SENP3, ASPHD2, DRICH1, DUSP3, KREMEN1, TNFRSF11A, CATSPERG, FKBP1A, ZNF529, RBM12, PNMA3, MRTFA, AP3D1, ZNF329, AP1S2, SNAP25, PNCK, FAM156A, NETO1, BEX1, ZNF528, DESI1, NDRG3, ADAD2, PPP1R16B, VN1R1, DENND6B, ZNF556, PTGR3, ZNF554, MEIS3, ZGLP1, PNPLA5, LPIN2, TDRD12, GCAT, EID2B, GID8, MPP3, PGS1, EGLN2, MIS18A, GSS, GGA3, RTL5, TMPRSS9, PRKACA, KCNQ2
Column: elife-70779-fig8-data2.xlsx-Raw_enrichment_results-Unnamed_2176
Caption: of the adjusted p-value of each term. See also Figure 8—source data 1 and **Figure 8—source data 2**  Enrichment results of the genes in the consensus module (colored ‘turquoise’)

Genes (73): SACK1D, SIRPA, TEF, CHRNA4, ZNF407, TIMP2, NAA20, EEF1A2, WFDC1, ADGRL1, CABIN1, JSRP1, LSM12, AKAIN1, MEI1, RASL10A, SPTBN4, MMP24OS, PGS1, FAAP24, MPP2, GNG7, ZNF382, ZNF772, GPRASP3, DSN1, SLC25A23, CERK, PDZD4, ISM1, RTL6, GGN, TFE3, B9D2, HPS4, FXR2, ZNF556, PPP6R2, CLIP3, MBTPS2, ZNF544, FDX2, ZNF526, CITED1, ZNF28, MPP3, EPB41L1, PNMA6A, SLC25A17, PNPLA3, AMER1, TSPYL2, RBFOX3, ZCCHC2, PPP1R12C, EIF3L, URB1, ANKRD54, ELFN2, YWHAB, CARM1, TCEAL1, CDS2, DYRK1B, MAP3K10, SYAP1, ARVCF, SLC8A2, ZNF57, GALR1, REPS2, PORCN, GRB2
Column: elife-70779-fig8-data2.xlsx-Raw_enrichment_results-Unnamed_2177
Caption: of the adjusted p-value of each term. See also Figure 8—source data 1 and **Figure 8—source data 2**  Enrichment results of the genes in the consensus module (colored ‘turquoise’)

Genes (72): DIRAS1, EBP, PDE4A, STK35, CANT1, CBX8, DNASE1L1, NHS, TCEAL1, SYNJ1, BLCAP, CCDC188, ST13, SHBG, SHISAL1, LINGO3, TBC1D22A, KPTN, LTBP4, YIPF2, DLGAP4, CHGB, ASB12, NDUFAF5, ZNF567, CFAP61, CRB3, EPB41L3, UQCC1, SLC1A6, NUP50, ZNF77, RBBP7, STMN3, PTCHD1, SYT5, MEAK7, ERVK3-1, PNMA6F, PSMC4, NAP1L2, FGD1, EVPL, ZNF57, ZNF529, KCNQ2, AP1B1, LRP3, GSK3A, LSM12, PDXP, CDH7, ATP1A3, CCDC120, ZNF468, TOP1, ZNF549, TIMP2, SBF1, TOMM34, MN1, G6PC3, MPP2, DESI1, KCNG2, SREBF2, TMEM184B, EIF3L, SPRED3, ADORA2A, TTC9B, PTGR3
Column: elife-70779-fig8-data2.xlsx-Raw_enrichment_results-Unnamed_2178
Caption: of the adjusted p-value of each term. See also Figure 8—source data 1 and **Figure 8—source data 2**  Enrichment results of the genes in the consensus module (colored ‘turquoise’)

Genes (74): NEFH, CANT1, ZNF77, GCAT, TUBB4A, LSM12, SLC66A2, ZCCHC18, ZNF512B, CDKN2D, SCML2, BAIAP2L2, AKAP8, REPS2, TNFRSF13C, USP10, MEI1, ZFP92, UPB1, SIRAL2, TMEM200C, MAGED2, PPP6R1, EFNB3, CAPN12, KCNS1, CIC, ZNF546, THOP1, CBX4, RTL6, TAFA5, MAPK8IP2, ZNF416, GALR1, PTPRT, ATP2B3, GPI, TBC1D25, TRMT6, PITPNB, RBFOX3, ZNF382, RTN4R, ZC4H2, WDR45, SPAG4, ZSCAN22, L3MBTL2, GALR2, TMPRSS9, CCNP, ZNF845, TMC2, G6PC3, ACOT9, GRIK5, ATP6AP1, INSM1, CHIC1, NNAT, TIMM29, IFNAR1, NUMBL, TMX3, RAI2, HDAC5, TLE6, ZNF829, EEF1A2, MACROD2, KCNJ4, NAPA, NDRG3
Column: elife-70779-fig8-data2.xlsx-Raw_enrichment_results-Unnamed_2179
Caption: of the adjusted p-value of each term. See also Figure 8—source data 1 and **Figure 8—source data 2**  Enrichment results of the genes in the consensus module (colored ‘turquoise’)

Genes (75): ZIK1, SMARCA4, TBC1D16, ZNF567, SYP, ZNF74, ZNF584, CDKL5, NAPB, ZNF780B, XBP1, PNCK, STMN3, ATP2B3, SAMD10, ARHGAP28, SREBF2, NOP56, ZC3H12B, RBFOX3, HNRNPL, GDI1, PWWP3B, PAFAH1B3, WIZ, LRRN4, L3MBTL1, ZNF585A, GALR3, PDCD2L, GTSE1, RBM12, ZNF554, PLD3, SEPTIN3, TRO, TNFSF9, ZNF331, SGSM1, SCML2, WFDC2, NUP50, DSN1, DNAJC28, NHS, CARM1, DOK6, GNG7, ALG12, RANGAP1, JOSD1, RLIM, ZNF541, TLE5, ZNF574, FLRT3, KCNG2, RBFA, TLE6, HDAC5, WDR13, G6PC3, SHANK3, KIAA0513, RNF157, EGLN2, RAB9B, EIF2S3, HROB, CHD3, CBX8, VSTM2L, THOC5, BRSK1, KCNJ4
Column: elife-70779-fig8-data2.xlsx-Raw_enrichment_results-Unnamed_2180
Caption: of the adjusted p-value of each term. See also Figure 8—source data 1 and **Figure 8—source data 2**  Enrichment results of the genes in the consensus module (colored ‘turquoise’)

Genes (75): PNCK, ASB16, ACOT8, TOX2, DNAL4, RADX, SCARF2, DLGAP4, DIRAS1, PDHA1, TMX4, JOSD1, PRR19, PDZD4, CDKL5, CERK, MAGEH1, SGSH, TTI1, YIPF2, GRK3, TNFRSF13C, CBX8, ZC3H7B, CBX4, TCF20, DNAJC5, HIPK4, ATP1A3, UBL4A, ACR, TLE5, GSE1, CACNA1F, ZNF875, KREMEN1, TCEA2, ZSWIM9, KCNAB3, LANCL3, AR, ZNF556, HROB, PTPRM, SLC35A2, GNA11, PRPSAP1, PCSK2, SLC66A2, IL11, NEXMIF, MOV10L1, RAI2, MCOLN1, GART, ZNF132, ZNF530, AP1M1, EIF3L, SRC, SPC24, PTPRA, MYADM, SYNDIG1, DEDD2, ZNF780A, NIPSNAP1, HDAC5, CD226, ZNF181, RINL, ADNP2, ZNF829, ZCCHC18, SIRAL2
Column: elife-70779-fig8-data2.xlsx-Raw_enrichment_results-Unnamed_2181
Caption: of the adjusted p-value of each term. See also Figure 8—source data 1 and **Figure 8—source data 2**  Enrichment results of the genes in the consensus module (colored ‘turquoise’)

Genes (74): MAP3K10, NF2, UBE2O, ZNF512B, TSPAN7, CBX4, TEF, RAB3D, RASL10A, SLC26A11, ZNF134, RAB12, SEZ6L, ATRX, GTSE1, RNF128, NPTXR, TMEM145, NALF2, OPRL1, SH3KBP1, ZNF569, ZNF554, SLC16A8, SCML2, BFSP1, FBXO27, ENTPD6, L1CAM, CAMSAP3, ZNF57, AVP, ZNF875, G6PD, PPP1R3F, UBE2S, KLHL22, CELF5, PLCB1, TBC1D16, ZNF324B, ACSL4, EPS15L1, TBC1D22A, PLCXD1, ASB16, NNAT, GNA11, ALOX12B, SLC5A3, TMEM143, PIM2, ZNF526, PANX2, SPTBN4, GRIK5, ZNF30, PRKCG, RTTN, PDZD4, TMUB2, USP51, ZSWIM3, SMIM45, HROB, C16orf95, DNAL4, TIMM29, GDAP1L1, RRP7A, C2CD4C, NDRG3, RBFA, SLC32A1
Column: elife-70779-fig8-data2.xlsx-Raw_enrichment_results-Unnamed_2182
Caption: of the adjusted p-value of each term. See also Figure 8—source data 1 and **Figure 8—source data 2**  Enrichment results of the genes in the consensus module (colored ‘turquoise’)

Genes (72): HPS4, UBOX5, ENDOV, CBLN2, SEPTIN3, TAFA5, ZNF324, MEGF8, ADNP2, MAP7D2, LTBP4, CDKL5, CBX6, CERK, CACNG7, SIM2, ZNF556, SAMD10, SGSH, LRFN1, CELF5, ATP6AP2, DNASE1L1, ZNF628, RALBP1, ZNF570, ALOXE3, ZNF574, DSN1, TTC9B, CABP7, LOC102724200, DLG3, ZNF711, RUNDC3A, AP1B1, CYGB, SLC35E1, CLEC4G, ZNF77, SYNGR4, FZR1, ZNF551, TSC22D3, PYGB, CTSA, PAFAH1B3, PACSIN2, ACTR5, LAMP5, SHC2, TMUB2, OTUD5, ASMTL, IKBKG, SMARCA4, ZNF569, USP27X, FBXO31, PI4KA, FITM2, DENND6B, PLPPR2, CSDC2, BAIAP2L2, FXYD7, POLR3F, ASB16, UBQLN2, WDR44, TBC1D16, VSTM2L
Column: elife-70779-fig8-data2.xlsx-Raw_enrichment_results-Unnamed_2183
Caption: of the adjusted p-value of each term. See also Figure 8—source data 1 and **Figure 8—source data 2**  Enrichment results of the genes in the consensus module (colored ‘turquoise’)

Genes (72): DEDD2, TAFA5, TMEM184B, TCEA2, CBX7, FZR1, ZNF57, PRR19, RBBP9, TTLL1, SGSH, CCDC106, NETO1, MFSD12, PHLDB3, ZBTB45, CCDC157, MXRA7, RBM11, VAPA, NPTX1, SPIN3, EIF1AX, TMUB2, ATXN7L3, NEFH, ATP6AP1, MADCAM1, MN1, NUMBL, ACSL4, PPP1R16B, CACNG8, DMKN, PRR36, ZCCHC12, TLE6, TTPAL, HES7, NUDT10, HLCS, CCNP, PAK5, FASTKD5, ZNF570, PPP6R2, SLC32A1, FAM171A2, GINS1, ZNF335, PPEF1, SERPIND1, ZMYM3, JPH3, C2CD4C, GRIPAP1, ALG12, SRC, CHM, GRIN2D, ZNF154, TIMM50, ELAVL3, DESI1, MED26, ZNF793, CASK, SPC24, SLC26A11, ASMT, DKC1, RRP7A
Column: elife-70779-fig8-data2.xlsx-Raw_enrichment_results-Unnamed_2184
Caption: of the adjusted p-value of each term. See also Figure 8—source data 1 and **Figure 8—source data 2**  Enrichment results of the genes in the consensus module (colored ‘turquoise’)

Genes (72): NUDT11, KCNJ14, NNAT, PKIG, PITPNB, OPRL1, PACSIN2, EPN1, PIP5K1C, ZNF526, HCN2, ZNF540, MBOAT7, TFE3, KCNJ4, NRIP1, ARSL, MEIOC, MPP1, SHC2, RPTOR, ACTR5, RPS6KA3, EGLN2, RUNDC3A, DYRK1A, SYNGR1, KLHDC4, NAP1L3, ALG12, MEI1, SLC9A7, SNAP29, PTGR3, SLC12A5, TMEM38A, TGFBR3L, ZNF653, SEC23B, RAB3D, ZCCHC3, RNF215, JMJD6, NHSL2, LZTS3, MFSD12, MOV10L1, PLD3, VAMP2, GDI1, ENDOV, ANKEF1, NAPG, ZNF575, SACK1D, SLC26A11, UPK1A, MCAT, SBF1, ZSCAN1, PGRMC1, ATXN7L3, ZNF77, SPIN2B, PDHA1, SELENOV, CNKSR2, PAK3, NANP, TLE5, TMEM145, THOC5
Column: elife-70779-fig8-data2.xlsx-Raw_enrichment_results-Unnamed_2185
Caption: of the adjusted p-value of each term. See also Figure 8—source data 1 and **Figure 8—source data 2**  Enrichment results of the genes in the consensus module (colored ‘turquoise’)

Genes (72): BAIAP2, SEC14L4, POLRMT, SIN3B, MEGF8, PROSER3, PIP5K1C, HIPK4, VSTM2L, FAM133A, TTLL12, RUNDC3A, USP25, RTL5, P2RX6, ENDOV, CDH22, UBL4A, ECSIT, PFAS, KCNK15, SNAP25, XBP1, MAPK8IP2, MGAT3, BRCC3, PLPPR2, NLGN4X, TJP3, DCX, FAM171A2, CTU2, TTLL1, LOC102724594, GALR1, LILRB5, GNAL, GSK3A, CNKSR2, ZXDB, CDK16, DBF4B, MOV10L1, NKRF, MCTS2, EID2B, PANX2, TLE6, ZNF582, GSPT2, DDRGK1, MFSD11, SLC24A3, SACK1D, TOP1, XRCC1, SNAPC2, CYTH2, CCDC120, B3GALT5, SREBF2, NRSN2, SH3KBP1, NPTX1, ZSCAN18, SIPA1L3, NIPSNAP1, B9D2, GNA11, MADCAM1, KLHL34, JOSD1
Column: elife-70779-fig8-data2.xlsx-Raw_enrichment_results-Unnamed_2186
Caption: of the adjusted p-value of each term. See also Figure 8—source data 1 and **Figure 8—source data 2**  Enrichment results of the genes in the consensus module (colored ‘turquoise’)

Genes (74): MEIOC, IRGQ, IGSF5, STS, PVALEF, NF2, CNFN, DNAAF9, MAP7D2, MPPED1, MATK, DENND6B, CIC, ATP1A3, RANGRF, ZNF441, TLE5, CDT1, FAM171A2, RPTOR, NAA20, NPHS1, NLRP2, TPX2, SLC32A1, HCN2, ZNF329, MAGED1, MGAT5B, CHODL, DYRK1B, BTBD3, SLC35E4, LMTK3, SIPA1L3, PTPRT, G6PD, SPTBN4, FGF22, SULF2, CHMP1B, ARHGEF9, RBM11, RAB39B, KLHL34, RIMS4, ELAVL3, DIAPH2, KCNG2, C1GALT1C1, MIEF1, TJP3, TOP1, MCAT, CELF5, TRPC5, KREMEN1, DPF1, ADAM11, CITED1, ZNF667, SEPTIN3, CTXN1, SHANK3, BABAM1, WDR45, NPTX1, TRIB3, DNAL4, TMEM191C, USP11, PANX2, DKC1, MBTPS2
Column: elife-70779-fig8-data2.xlsx-Raw_enrichment_results-Unnamed_2187
Caption: of the adjusted p-value of each term. See also Figure 8—source data 1 and **Figure 8—source data 2**  Enrichment results of the genes in the consensus module (colored ‘turquoise’)

Genes (74): ZNF41, SPINT2, TMLHE, YWHAB, TASP1, POLRMT, DBF4B, SULT2B1, NPTXR, TTLL12, IKBKG, ZNF69, PABPC1L2B, LTBP4, UBE2L3, GRIK5, MPPE1, PPP6R2, AP1B1, SHROOM2, KCNB1, NCAM2, PRDM15, DENND6B, MATK, ZNF653, RPTOR, EIF1AX, TK1, NRIP1, SMPX, LYPD5, MAGED4B, PAFAH1B3, SRSF6, SULT4A1, CBFA2T3, ZFP28, OSBP2, KIRREL2, IL13RA2, PACSIN2, BAIAP2, ACR, EFTUD2, ACTR5, XKR7, AMER1, MEIOC, ADSL, ABHD8, PCDH19, PALM, PSMC4, MAGIX, NDEL1, DPF1, CSNK2A1, ATRN, PTPRT, ELAVL1, GNA11, MPP1, GRIA3, ZNF575, FSCN2, ZNF544, ZFR2, CRNKL1, FZR1, CABP7, SLC66A2, RDH13, ACOT9
Column: elife-70779-fig8-data2.xlsx-Raw_enrichment_results-Unnamed_2188
Caption: of the adjusted p-value of each term. See also Figure 8—source data 1 and **Figure 8—source data 2**  Enrichment results of the genes in the consensus module (colored ‘turquoise’)

Genes (73): MPPED1, ZNF878, MSL3, TOMM34, EIF2S3, NMT1, PNPLA5, ZNF222, FAM156A, BAIAP2, APP, ZFR2, CBX6, EPS8L1, TRMT2B, BRCC3, PPP1R16B, PRR19, CATSPERG, TFF3, ARHGDIA, ADAMTS10, CFAP61, AFG3L2, RBFA, TTLL1, ATCAY, CDC25B, SYN1, INPP5J, XRCC1, ADAM11, KLHL13, ECSIT, ZNF574, MISP, CCDC157, SPHK2, CELF5, ZNF546, DKC1, USP25, MRTFA, MAPK1, SRSF6, XIAP, SBF1, PABPC1L2A, LRFN3, SYP, SRXN1, NEFH, ZNF470, NDUFAF5, PTGIS, AR, NUMBL, ZNF778, TM9SF4, SLC25A17, SPRY3, PLCXD1, MFSD12, SPINT2, ERVK3-1, DDA1, MYH10, PVALEF, L3MBTL1, PGS1, MBTPS2, CNKSR2, FGF22
Column: elife-70779-fig8-data2.xlsx-Raw_enrichment_results-Unnamed_2189
Caption: of the adjusted p-value of each term. See also Figure 8—source data 1 and **Figure 8—source data 2**  Enrichment results of the genes in the consensus module (colored ‘turquoise’)

Genes (73): SYNE4, INSM1, PLPPR3, KCNS1, L3MBTL2, PDK3, MACROD2, AP5S1, GGN, MAPK8IP2, ZNF441, ZNF780B, GTPBP3, SULT4A1, IRGQ, MCAT, L3MBTL1, NALF2, SLC37A1, DCAF12L2, GPR173, ZFY, RAB39B, TOP1, ZNF235, TIMP2, DEDD2, SLC16A2, DRG1, CBX7, PPP1R12C, KLHL34, CPNE7, FRMPD4, FSCN2, PORCN, ZNF563, NMRK2, ADNP2, PIP5K1C, SLC25A17, TMEM145, ACBD4, RCVRN, ASMT, FZR1, TOX2, ZNF317, ADAMTS5, CATSPERG, MAFG, THOC5, CACNA1F, PVALEF, MPP1, EGLN2, RNF215, DBP, WDR44, SCRT2, PALM, CHODL, PTCHD1, PPM1F, B4GALT5, ZSCAN22, SMIM17, CEP76, ATCAY, PNPLA3, KIF3B, EFTUD2, TMEM35A
Column: elife-70779-fig8-data2.xlsx-Raw_enrichment_results-Unnamed_2190
Caption: of the adjusted p-value of each term. See also Figure 8—source data 1 and **Figure 8—source data 2**  Enrichment results of the genes in the consensus module (colored ‘turquoise’)

Genes (72): HEMK2, ACOT9, NMT1, PNPLA5, DLG3, CANT1, NIPSNAP1, LYPD5, SEH1L, WDR4, ZNF835, PRPS2, ZNF780A, ZNF584, MAP1S, FAM110A, NAPB, DHPS, ZFY, C2CD4C, ZNF233, DRP2, B9D2, GAS7, NCAM2, ST13, TTLL12, PTPRT, PIGT, HEXIM1, GGN, STS, OR7D2, CLIP3, EBP, ZCCHC12, MED16, PTCHD1, SPATA2, EIF4ENIF1, TOX2, FLRT3, SYT5, SPATA2L, NMRK2, MEGF8, SHANK3, DNMT3B, MISP, RANGAP1, FUT1, EEF2, RLIM, TJP3, ARHGDIA, FSCN2, GNAZ, SYNGR1, TSPYL2, NOTUM, SMARCA1, GDAP1L1, SEC14L4, PPP1R3F, LANCL3, PANK2, BRCC3, SPRED3, SAMM50, MFSD12, ZNF69, ZNF526
Column: elife-70779-fig8-data2.xlsx-Raw_enrichment_results-Unnamed_2191
Caption: of the adjusted p-value of each term. See also Figure 8—source data 1 and **Figure 8—source data 2**  Enrichment results of the genes in the consensus module (colored ‘turquoise’)

Genes (72): ATP1A3, RAB39B, FBXW9, SPRED3, MAFG, INSL3, NEXMIF, DEPDC5, ZNF222, CLCN5, PLPPR3, PCSK2, TIMM8A, NECAB3, WFDC2, FITM2, ACOT9, DHDH, PLCXD1, L3MBTL2, SHC2, RWDD2B, ZNF324B, PNPLA3, R3HDM4, RSPO4, PEG3, ACBD4, HEXIM2, DYNLT3, CNFN, MAP3K10, ZBTB7A, PKNOX1, SRSF6, EEF2, RAC3, APP, RBFOX3, ZNF878, TBC1D25, MPPED1, GDAP1L1, CLCN4, RYR1, GSK3A, ZC3H7B, RNF24, ZMYM3, PGRMC1, PIP5K1C, ARHGDIA, TRAPPC2, MATK, PARVB, SCO1, NF2, MGAT3, RNMT, PDK3, FANCA, BCR, SYNDIG1, ZNF559-ZNF177, BRSK1, SLC35E4, OCRL, ZNF529, IQSEC2, ZNF285, ACR, BCAS4
Column: elife-70779-fig8-data2.xlsx-Raw_enrichment_results-Unnamed_2192
Caption: of the adjusted p-value of each term. See also Figure 8—source data 1 and **Figure 8—source data 2**  Enrichment results of the genes in the consensus module (colored ‘turquoise’)

Genes (74): ZNF223, RANGAP1, MAFG, ADRA1D, HEXIM1, LHB, ANKRD24, ZDHHC15, ASMTL, ZNF574, ADNP, MADCAM1, GLRA2, PLCXD1, CABP7, NHSL2, TMEM74B, XPNPEP2, SAMM50, CBX8, RTL6, ZNF382, ADPRM, WNK3, SULT4A1, ZNF749, FITM2, ZNF563, U2AF1, RYR1, ACOT8, GLA, L3MBTL1, TJP3, UTY, TTPAL, IL11, ZNF229, TTC9B, TEF, PHLDB3, MAP1LC3A, ZNF519, AZU1, SPIRE2, DRICH1, FMNL1, TMLHE, ZNF324, LANCL3, APMAP, MIEF1, CCT8, CIC, OSBP2, HCCS, ZBTB7A, SYTL5, WDR13, ZFR2, HNRNPL, EIF2S3, KCNN1, SYN3, DUS1L, NUDT10, ZNF426, TNPO2, MYADML2, KISS1R, HEXIM2, BFSP1, ADAMTS5, STEEP1
Column: elife-70779-fig8-data2.xlsx-Raw_enrichment_results-Unnamed_2193
Caption: of the adjusted p-value of each term. See also Figure 8—source data 1 and **Figure 8—source data 2**  Enrichment results of the genes in the consensus module (colored ‘turquoise’)

Genes (74): TTPAL, TOX2, ATCAY, MATK, POLR2E, MAP3K14, PDXK, CBX4, GGT7, DEDD2, ZNF562, MAST3, CCNP, PRNP, MED16, UBE2S, CREB3L3, CLTRN, MAGEE1, CACNA1I, CCDC157, ZBTB45, MOCS3, SHD, NUP50, LARGE1, GRIK1, FMNL1, TIAM1, POLR3F, MYADML2, PAFAH1B3, ASMTL, SPRY3, ZSWIM3, HEXIM2, RNF113A, TSPAN7, PNPLA5, XK, TCF25, ZNF575, FGD1, CAPN12, SNPH, ZNF285, RINL, LIN7B, MSL3, DRG1, KDM5D, SLC25A14, ARMCX1, NUDT11, ASMT, ENTPD6, ZNF829, ZC3H7B, VPREB3, ZNF180, ZNF772, PCSK1N, RTL5, DESI1, FASN, MAP2K4, NOTUM, DHPS, PDK3, PKIG, RTBDN, ESCO1, SHISAL1, HCN2
Column: elife-70779-fig8-data2.xlsx-Raw_enrichment_results-Unnamed_2194
Caption: of the adjusted p-value of each term. See also Figure 8—source data 1 and **Figure 8—source data 2**  Enrichment results of the genes in the consensus module (colored ‘turquoise’)

Genes (73): CSNK1D, TOM1, SLC23A2, SERINC3, SLC35D4, ZNF628, ZNF585A, ZFY, AP1S2, ASMT, SYTL5, ZNF229, MAST1, MAP3K14, RAC3, FMNL1, CITED1, PRR19, FRMPD4, HNRNPL, HUNK, ADSL, XRCC1, PLD3, EIF4ENIF1, ARSL, GATD3, NUP50, ARHGAP36, GDAP1L1, FKBP1A, KCNG1, CRHR1, POLRMT, ZFR2, TMEM255A, PIK3R2, TIAM1, NMRK2, MAGED2, RBBP9, FBXW9, ARMCX2, MC1R, SIRAL2, PGK1, SREBF2, ANKRD24, PYGB, ZNF526, C19orf73, GSS, FSD1, PVR, NOTUM, GSPT2, KCNK15, PIN1, TEF, ARHGAP44, PNPLA3, ATP6AP2, SLC12A5, FBXO27, PIM2, SLC2A11, CBARP, LANCL3, R3HDM4, NRSN2, ZNF549, TBC1D16, SEC14L4
Column: elife-70779-fig8-data2.xlsx-Raw_enrichment_results-Unnamed_2195
Caption: of the adjusted p-value of each term. See also Figure 8—source data 1 and **Figure 8—source data 2**  Enrichment results of the genes in the consensus module (colored ‘turquoise’)

Genes (70): LRFN1, PRPS2, MAP3K14, RAC3, CRHR1, CDS2, SIRPA, CDH22, RINL, TRIB3, CSDC2, MRTFA, CASK, GINS1, RMC1, STS, TNPO2, FOXK2, RPS6KA6, PPFIA3, GSK3A, DUS1L, SAMM50, EFNA2, RASD2, SHFL, TMEM145, OTUD5, FARSA, MAGED1, MMP24OS, ZNF569, SYAP1, SEC23B, EEF2, CABIN1, HIPK4, FGF22, ZNF180, SPPL2C, TRO, STK26, KISS1R, TNFRSF13C, CCDC106, AIRE, ARSF, SHD, GTSE1, SLC16A2, SLC35E4, ATP9A, HUNK, MPND, TOMM40, PDE4C, ATCAY, IRGQ, RIMS4, ZIK1, XK, ELAC2, ATP6AP2, TTPAL, SIRAL2, GRIA3, TUBB3, SGSH, MIS18A, PISD
Column: elife-70779-fig8-data2.xlsx-Raw_enrichment_results-Unnamed_2196
Caption: of the adjusted p-value of each term. See also Figure 8—source data 1 and **Figure 8—source data 2**  Enrichment results of the genes in the consensus module (colored ‘turquoise’)

Paper: PMC9005191 (part 144 of 167)
